Gene lists read by software from the paper's tables and supplementary files (Rummagene). Names were converted to human gene symbols, whatever the organism studied; row order is not kept.

Genes (83): ALDOC, ALKAL2, ASPNAT, ASTN2, BCAT1, BMPR1B, CACNG4, CAMK4, CASP7, CBY2, CDKN2B, CDS1, CETN2, CLIC6, CNRIP1, COL15A1, COL20A1, CYP2C18, DGKB, DLL1, DUSP15, EDNRB, EFR3B, EHF, EPB41L5, EXPH5, F2R, FGFRL1, FMO3, FNDC1, FNIP2, FRMPD3, GCNT4, GPR146, GPRC5A, HHIP, HOMER3, IL12RB1, KCNAB1, LBH, LIMK2, LRP4, LRRC17, MACIR, MC5R, MKX, NGF, NKX3-2, NPY2R, NREP, OCLN, OLFM2, OSBPL3, PAPLN, PARD6B, PDGFRL, PHLDB2, PIP5K1B, PODXL2, PRKG2, PRSS12, RAB26, RHOF, SESTD1, SLC2A12, SLC4A5, SLCO2A1, SPSB4, SRPX2, STEAP4, TBX3, TCF7, THRB, TMEM116, TMEM229B, TNFSF10, TRIM14, TSKU, TTC29, TTC9, VEGFC, WNT11, WT1
Column: mmc8.xlsx-TBC-Unnamed_3

Genes (472): ABCA4, ABCA5, ABCG4, ABHD4, ADGB, ALG13, AMH, ANKLE1, ANLN, AP5M1, ARG2, ARHGAP19, ARHGAP44, ARHGDIG, ARHGEF39, ARMC2, ARMC3, ARNT2, ASF1A, ASPM, ASTN1, ATP8A2, AURKB, B3GNT7, B4GALNT4, BARD1, BATF3, BCL6, BCO1, BHLHE40, BIRC5, BORA, BRCA1, BTC, BUB1B, C17orf58, CA10, CAPRIN2, CASP1, CBX4, CBX5, CBY1, CCDC14, CCDC77, CCDC92, CCNA2, CCNB1, CCNB3, CCNE2, CCNF, CCNI2, CCNJL, CCR4, CD2, CD226, CD24, CDC20, CDC25A, CDC45, CDC6, CDC7, CDCA3, CDCA7, CDCP2, CDK1, CDK2, CDKN3, CDR2, CENPE, CENPF, CENPH, CENPI, CENPK, CENPL, CENPM, CENPN, CENPO, CENPP, CENPS, CENPW, CEP135, CEP192, CEP41, CEP55, CERKL, CERS1, CFAP20DC, CFAP221, CFAP52, CFAP58, CFAP74, CHEK1, CHGA, CHTF8, CIB2, CIT, CKAP2, CKS1B, CLSPN, CLTCL1, CNNM2, CNTD1, COL4A3, CPAP, CPEB1, CPEB3, CPNE4, CPNE8, CPT1A, CRYGN, CSF1, CSTPP1, CUL4A, CYFIP2, DCAF12L2, DCK, DCLK2, DCLRE1B, DDX11, DEPDC1, DEPDC1B, DHCR24, DHCR7, DHRS12, DIAPH3, DNA2, DNAAF6, DNAH1, DNAJC5, DNAJC9, DNMT3B, DPEP2, DPH7, DSCC1, DUSP4, DUT, DYNLT2, E2F1, E2F2, E2F7, E2F8, ECT2, EFHC2, ELMO3, EMB, EME1, ERCC6L, ERI2, ESCO2, ESPL1, ETFBKMT, EVA1C, EXD1, FAAP24, FANCA, FANCB, FANCC, FANCE, FANCF, FANCG, FANCI, FANCL, FDFT1, FEN1, FIGNL1, FIRRM, FMNL2, FOCAD, FOXL2, FOXM1, FSCN1, FSTL4, GALNT11, GAN, GAS2L3, GCM1, GCNA, GDF9, GINS1, GINS2, GLDN, GMNN, GNAL, GNLY, GPAT2, GPR158, GPR4, GRAMD2A, GRHL1, GTSE1, H1-8, HASPIN, HAUS1, HAUS8, HCK, HDX, HIPK2, HJURP, HMMR, HPF1, HRH3, HSD17B1, HSD17B7, IFT122, IGSF11, IKZF2, IL15, INCENP, IRAG2, IRF2, ITGB3BP, ITPR2, JAKMIP2, KCNH1, KCNIP4, KCNS3, KIF11, KIF15, KIF18A, KIF18B, KIF20A, KIF20B, KIF23, KIF24, KIF2A, KIF2C, KIF4B, KIFC1, KLF10, KLF3, KNSTRN, KNTC1, KPNA2, KREMEN1, LANCL2, LAPTM4B, LIG1, LIG4, LINGO1, LLGL1, LMOD3, LNPK, LRRC52, LRRC7, LRRC71, LRRC73, MAD2L1, MADCAM1, MAOA, MAP2K6, MAP3K6, MAP6, MARCKSL1, MASTL, MBNL2, MCM10, MCM2, MCM3, MCM4, MCM5, MCM9, MCPH1, MCTP1, MED8, MEIKIN, MELK, METTL8, MGAT4B, MGLL, MGME1, MIPOL1, MKI67, MKRN3, MLLT3, MLLT6, MMP10, MND1, MPZL1, MPZL2, MTBP, MTFR2, MUC1, MYBL2, NASP, NATD1, NCAPD2, NCAPD3, NCAPG, NCAPG2, NCAPH, NCAPH2, NDC1, NDC80, NDFIP2, NEFL, NEIL3, NEK2, NEK5, NFXL1, NGFR, NHERF4, NKX6-2, NLRC5, NOX1, NPC1, NRROS, NT5E, NUF2, NUFIP1, NUSAP1, ODF2L, ORC2, PABPC1L, PASK, PBK, PCBP3, PCLAF, PCOLCE2, PER2, PHACTR1, PIAS4, PLCH1, PLEKHH1, PLK1, PLK3, PLK4, PNLDC1, POC5, POLD4, POLE, POLQ, PPM1H, PPP1R36, PPRC1, PRC1, PRIMA1, PRR11, PRRG3, PTBP3, PTGDS, PTPN5, PTTG1IP, PTTG2, PXDC1, QRFPR, QRICH2, RAB11FIP3, RACGAP1, RAD51, RAD54B, RAD54L, RAP2A, RBM44, RDH11, RFC3, RFWD3, RIF1, RNF157, RO60, ROBO1, RRM1, RRM2, RSKR, RSPH3, RTEL1, RUMY1, SACK1D, SAP30, SCD5, SCRN1, SELENBP1, SGMS1, SGO1, SGSM3, SHCBP1, SHISA9, SIDT1, SINHCAF, SKA3, SLBP, SLC35B4, SLC35G1, SLC36A1, SLC37A1, SLC38A2, SLC6A4, SLCO2B1, SLF1, SMAP2, SMC2, SMIM14, SMIM18, SMIM5, SMPDL3A, SNX1, SNX10, SNX30, SPAG5, SPC25, SPMIP2, SPTBN2, SPTLC3, SQLE, STAR, STAT6, STK32A, STK35, STMN1, STN1, STXBP5, SVOP, TBC1D10A, TCFL5, TDP1, TDRKH, TEKT2, TERF1, TERT, TFAP2C, TGIF2, THBS4, THEMIS2, TICRR, TK1, TLR5, TMEM130, TMEM171, TMEM200A, TMLHE, TOP2A, TP63, TP73, TPTE, TPX2, TRAIP, TRIM35, TRIM36, TRIP13, TTK, TXNDC5, TYMS, UBAP2, UBE2T, UBE2U, UBE3D, UCK2, UHRF1, ULK4, UNC13D, UROS, USH2A, USP35, USP43, VAMP7, VAT1L, VDAC1, VLDLR, VRTN, WDFY1, WDHD1, WDPCP, WFS1, XNDC1N, ZAR1, ZAR1L, ZBTB37, ZC2HC1C, ZGRF1, ZHX3, ZMYND19, ZP3, ZRANB3
Column: mmc8.xlsx-TBC-Unnamed_4

Genes (147): AADAC, ABCA1, ACCSL, ACKR2, ADRA1B, ALG12, AMD1, ANGPTL4, ANXA5, APMAP, APOA1, APPL2, ARSB, ARTN, ASPA, BCL11A, BEND4, C1QA, C1QB, C1QC, C5AR1, CA6, CCDC69, CDKN2A, CEBPA, CHRDL2, CHRNA1, CHST13, CIDEA, CIDEC, CMIP, CPN1, CROT, CTSB, CTSZ, CYP1B1, DCBLD1, DMD, DNAJA4, DOCK5, DRC5, DSP, DUSP26, DYRK3, EEPD1, FAM20C, FSD1L, FST, FTH1, GJB1, GLB1L, GNRH1, GPC3, GPX4, GREB1L, GRN, GUSB, HHLA2, ICOSLG, IL33R, ITGB5, JAKMIP1, JMJD6, KIAA0040, KLHL7, LGR6, LRP1, LRP5, LRRC27, MAF, MBP, MECR, METTL21A, MINPP1, MIS12, MS4A4A, MYO1D, MYO5A, NCAM1, NDE1, NELL2, NLGN3, NPL, NRG4, NRSN1, OTUD7A, PABPC4, PDE4D, PGAP4, PKIA, PKP2, PLA2R1, PLCB1, PLCXD1, PLEKHD1, PLEKHN1, PLIN2, PPIA, PPP1R14C, PPP2R3B, PROB1, PTGR1, RAB19, RALY, RBM38, RBPMS2, REEP1, RHOB, ROBO3, ROR1, RRBP1, SCARB1, SCN3B, SDC2, SERP1, SH3D19, SHANK2, SHF, SHROOM3, SLC11A1, SLC16A3, SLC22A3, SLC2A5, SLC38A6, SLC38A7, SLC40A1, SLC45A4, SLC47A1, SLC60A2, SLC8B1, SNED1, SSH2, ST3GAL6, STON2, STRIP2, SUCNR1, TAX1BP3, TBC1D1, TEKT1, TESC, TIMP2, TMEM14A, TRIM50, UCHL1, VSTM5, WIPF3, ZP1
Column: mmc8.xlsx-TBC-Unnamed_5

Genes (51): APLN, BMP2, CCN5, CD79B, CEMIP2, CNNM1, CPXM2, CRACDL, CRYBA1, CTSG, EVPL, FAM162B, FAM81A, FAT2, G6PC2, GAL3ST1, GATA3, GNG13, GPR52, HDC, HEBP2, IVNS1ABP, KCNJ16, KRT40, LYG2, MAL, MAPK8IP1, NOTUM, P3H2, PITX2, PLOD2, PRIMPOL, RASAL1, RASSF9, RNF145, RNF223, SCNN1B, SCNN1G, SH2B1, SIPA1L2, SIRT5, SLC5A9, SMAD6, SPATA18, SYN3, TNFRSF8, TRPM6, VILL, VIPR2, VWA3A, WNT7A
Column: mmc8.xlsx-TBC-Unnamed_6

Genes (79): ADA2, ADAM12, ADPRHL1, ADRA1D, AOAH, AOC3, ARHGAP33, B3GALNT1, BACE2, BCO2, BSG, C5AR1, CCDC28A, CCDC71L, CCSER1, CD38, CDT1, CELF3, CENPC, CENPU, CLIP1, CLTA, CNDP2, COQ10A, DAGLA, DAPP1, DCLK3, DCUN1D2, DNAH17, DNM1, DNMBP, DUSP22, DYRK2, ELOVL1, EOMES, GATA5, GMFB, GNG2, IL22RA1, KCNK17, KIAA0232, LAMB3, LARP1B, MICALL2, NOG, OSBP2, PDE4B, PFKFB2, PGM3, PLAGL1, PM20D2, PRKCH, RAB32, RAB42, RAP1GAP, RIMS2, RSPO3, SAPCD2, SCPEP1, SESN2, SGK3, SLA2, SLC25A22, SLC29A3, SLC66A1, SOAT1, SOCS2, SORBS1, SPTB, SRC, SYDE2, SYNJ2, TESPA1, TKTL1, TLCD5, TTYH1, WDR54, WNT4, ZBTB44
Column: mmc8.xlsx-TBC-Unnamed_7

Genes (49): ABHD12B, ACSL1, ADCY8, ASCL2, ATPSCKMT, BCL2L1, CDKN1A, CENPV, CEP162, COL18A1, CRABP1, CREG2, DMXL2, DNAJB1, DUSP3, EEIG2, EMID1, FAM117A, FAM161A, FREM1, G0S2, GPC4, KRT80, LHFPL3, MFGE8, MSLN, NUP98, PDK4, PLCXD2, PLIN1, PLIN4, PLPP1, PLXNA2, PRXL2A, PTGER3, RAB2B, RAB30, RETSAT, RNF213, SACK1H, SEMA3B, SHROOM2, SLC16A10, SNX11, SOX9, STK39, TMPRSS9, TRIM24, ZFAND2A
Column: mmc8.xlsx-TBC-Unnamed_8

Genes (29): ADGRL2, ARSI, BRI3BP, CA4, CAPN5, CASKIN2, CDKN1C, CHGB, CNDP1, CNTNAP2, DAAM1, DIO3, ECE1, GOLM1, ILDR2, KLF9, KLHDC8B, LZTS3, MAGI1, PPP4R4, PTPRG, RNF144B, SFRP4, SHE, SLC6A14, STOM, SYNE2, TMEM61, ZBTB32
Column: mmc8.xlsx-TBC-Unnamed_9

Genes (209): AANAT, ABHD10, ACR, ACSL3, ACSL6, ADA, ADD2, ADRB1, AFF4, AGBL2, AGO2, AKAP1, AMER2, ANK1, ANKRD12, ANKRD2, ANKS4B, APBB1IP, ARHGAP40, ARRDC2, ATRX, B2M, B3GALT9, BACH1, BAG5, BIN2, BIRC2, CA13, CA2, CASP10, CCR7, CD55, CERS6, CFAP410, CHADL, CHST2, CMPK2, CPN2, CR1, CREBRF, CREG1, CRYBB3, DDX60, DGKK, DHX58, DMTN, DND1, EHBP1L1, EHD3, EIF4E3, ELF1, EPB41, EPB42, EPSTI1, ESPN, FAM168B, FBXO3, FBXO48, FERMT3, FNDC4, FOXG1, FRMD7, FRYL, GALR3, GBE1, GBP7, GFI1B, GHRL, GIMAP6, GIMAP8, GJA1, GOLPH3L, GP1BB, GP5, GP9, GPCPD1, GPR155, GRIK4, GSDMA, H1-0, HBA1, HBE1, HECW1, HELZ2, HIPK1, HIVEP2, HK2, HORMAD1, HPS5, HPSE, HSPA2, HTR1D, IFI27L2, IFI6, IFIH1, IFIT5, IKZF1, IRF1, IRF7, ITGA2B, ITGB3, JAK2, KDM7A, KEL, KLHL10, KLHL6, LAT2, LEFTY1, LMLN, LY75, MACF1, MAFK, MAOB, MAPK13, MAST2, MC1R, MFSD2B, MKNK2, MOG, MPL, MRC2, MXD1, MYNN, NFE2L2, NHEJ1, NID1, NOS1AP, NOXRED1, OASL, OTUD1, PDIK1L, PFKFB3, PIAS1, PIM1, PLAG1, PSTPIP2, RAP1GAP2, RBL2, RC3H1, RFESD, RGS18, RHAG, RHCE, RIC3, RIPOR3, ROPN1L, RSAD2, RSRP1, RUBCN, RUNDC3A, SAMD9L, SCG3, SCNN1A, SELENOO, SERPINB12, SH2B3, SHLD3, SIRT1, SLC25A16, SLC25A37, SLC43A3, SLC46A3, SLC4A1, SLC6A13, SLX9, SOX6, SPDEF, SSTR3, ST6GAL2, STAG2, STX11, SUSD1, SUSD3, SYNM, SYTL3, TAL1, TAP1, TAP2, TAPBP, TBC1D8, TEKTIP1, TENT5D, TFDP3, TFRC, TIPARP, TMEM140, TMEM169, TMEM183A, TMEM184B, TMEM198, TMOD4, TMPRSS5, TNFRSF10B, TNRC6B, TPH1, TRAF3IP3, TRIM59, TSPO2, TUBB1, TXNL4B, UBE2QL1, UNG, VASH1, VCPIP1, WBP4, WNK4, XAF1, ZNF507, ZNFX1
Column: mmc8.xlsx-TBC-Unnamed_10

Genes (81): ABCA8, ABI3, ALDH3A2, AMY1A, ATOH8, BPGM, BST1, C1QTNF8, C4A, CACNA1H, CCDC152, CD164L2, CDC42EP1, CEP57, CFAP43, COBL, COBLL1, COL17A1, COL4A5, COL9A2, CRB2, CYP11A1, DRAM2, DYNLRB2, EML6, ENKUR, ENPP6, EPS8L2, EZR, FKBP6, FRAS1, GCGR, GFRA2, GNGT2, GRID2, GRK5, HEY2, HIP1R, IGFN1, INSIG2, KCND2, KLF13, KLHDC8A, KLHL3, KRT14, KRT17, LEF1, LNX1, MAP1LC3C, MDGA1, MOCS1, MRC1, MTR, MYO1B, NDST2, NRXN3, PALMD, PCDH1, PCP4, PLA1A, PON1, PSD, RABGAP1L, RARRES1, RLN3, RXRG, SH3GL3, SLC25A6, SLN, SPATA13, ST6GAL1, SYNC, SYT1, THRSP, TMCC2, TMEM135, TOM1L1, ULK2, WSB1, WSCD2, XKRX
Column: mmc8.xlsx-TBC-Unnamed_11

Genes (285): ABCB6, ABHD8, ABLIM1, ABTB3, ACOT6, ACSBG1, ACTB, ACTC1, ACTN2, ACTR3, ACTR3B, ADGRV1, ADORA3, AFG1L, AGTPBP1, AK1, AKAP6, ALDH1L2, ALPK2, ALPK3, APBA2, APOBEC2, ARID5B, ASAP3, ASB12, ASB2, ASB5, ATCAY, ATP2A2, AXL, B3GALT2, BAG3, BANK1, BASP1, BBS5, BCL2L13, BZW2, C10orf71, C1orf167, CACNB2, CACNB4, CAMKK1, CAND2, CASTOR2, CBLIF, CCDC141, CD8B2, CDH2, CDH4, CEBPD, CEMIP, CEP44, CEP85, CFAP70, CFL2, CISH, CKB, CLASP1, CLCNKB, CLIC5, CLIP4, COQ8A, CORO6, CRIP2, CRTAC1, CRYAB, CS, DCAF6, DDHD2, DENND6B, DNAJB5, DNAJB6, DOK2, DOK7, DPP4, DRAXIN, DSG2, DYNLL2, EEF1A1, EEF1A2, EHBP1, ENPP2, ENTREP1, EPM2A, ESRRB, FABP7, FAM110B, FAM181A, FBXL22, FBXO40, FEM1A, FEZ1, FGD6, FGF1, FGF22, FHL2, FHOD3, FRRS1L, FSD2, FUNDC2, FYB1, FZD2, GADL1, GALNT13, GDF10, GFI1, GHDC, GMPR2, GNAO1, GNPAT, GPAT3, GPC2, GPC5, GRAMD4, GYG1, HACD1, HHAT, HHATL, HIPK3, HK3, HOXA4, HOXB3, HPGD, HSPB1, HSPB7, IDH3A, IFNLR1, IGFBP2, IKBKE, IL10RA, IL1R2, IL4I1, IL7R, INSIG1, IQSEC1, IQUB, IRF8, ITGA9, KCNJ12, KIF1A, KIF25, KLHL23, KLHL34, KLHL38, LGI2, LIMS1, LMO7, LRRC20, LRRC39, LRRC66, LYRM4, MANSC1, MAP3K8, MAPK10, MAPK11, MBTPS2, MET, MIGA2, MKNK1, MLF1, MLIP, MST1R, MTHFD2L, MXD3, MYADML2, MYBPC3, MYBPHL, MYH15, MYH7B, MYL3, MYLK3, MYOM1, NBEAL1, NEURL2, NLGN4X, NMNAT3, NMRAL1, NMRK2, NPPA, NR2E1, NR2F1, NRN1L, NRXN1, NT5C3A, OBSCN, OLFM1, PACSIN3, PARVB, PCDH7, PCTP, PCYT1B, PDE4DIP, PDK3, PDP1, PFKM, PGC, PIMREG, PITPNM3, PLA2G4F, PLN, POPDC2, POU2AF1, PPARG, PPM1L, PPP1R12B, PPP1R13B, PPTC7, PRELID3A, PRG4, PRKAA2, PRKAR2A, PRR5, PTN, PTPRJ, PYGB, RAB20, RAB31, RASA4B, RASL10B, RBM24, RCAN2, RET, RFTN1, RGS6, RGS7BP, RIMBP2, RIMKLB, RNF207, RPS6KA1, RPS6KL1, RRAD, RRAGD, RYR3, SAMD12, SBSPON, SCN5A, SH2D4A, SHISA2, SKAP2, SLC12A5, SLC37A2, SLC38A10, SLC45A3, SLC6A8, SMTNL2, SMYD2, SNX8, SOCS3, SPRY4, SRF, SRL, ST6GALNAC5, STK32C, STMN3, SYNJ2BP, TAFA2, TCAP, TEDC1, TEX14, THSD7B, TLCD1, TMEM121, TMEM38A, TMEM52, TMOD1, TNNI3K, TP53INP2, TPM4, TRAK1, TRIM2, TRIM54, TRIM63, TTLL1, TTN, UBAC1, ULK1, UNC5A, UNC93B1, USP28, USP6, VDR, WDR90, ZBTB7B, ZFP36L1, ZNF106
Column: mmc8.xlsx-TBC-Unnamed_12

Genes (243): A2ML1, ABCC3, ACKR4, ACTN1, ACVR1C, ADAMTS19, ADAMTS5, ADARB1, ADGRL3, ADTRP, AGBL3, AGRN, AGTR1, AKNA, AKR1B10, ALDH1A3, ALDH3B2, ANKRD29, ANKRD44, ANXA1, ANXA2, ANXA4, AQP11, ARHGAP20, ARHGAP25, ARHGAP28, ARHGEF26, ARL4C, ATL1, ATP6V1C2, B3GLCT, B3GNT9, BARX2, BCHE, BCL2, BMPER, BNC2, C12orf75, C1orf216, C2CD4A, CALHM2, CALHM6, CAPG, CAPN2, CBX2, CCDC3, CCND1, CDKN2C, CFAP263, CFTR, CHAD, CHCHD6, CHRD, CLU, CNN2, COLEC12, CRISPLD2, CSRP1, CUX2, CYBC1, CYRIA, DDHD1, DENND2C, DIPK1A, DIXDC1, DNASE1L3, DOCK11, DUSP5, DYNC1I1, EGR3, EPN3, FABP4, FAM180A, FAM222A, FAP, FBN1, FGF2, FLRT2, FOSL2, FYN, GAS1, GCG, GLIPR2, GLT1D1, GPC1, GPR137B, GPR37L1, GPRC5B, GPRIN3, GPX2, GREM1, GRIN3A, HAPLN3, HAS2, HES4, HOMER2, HORMAD2, HPS4, HPSE2, HTR7, IL31RA, ITGB6, ITIH5, ITPKA, KBTBD12, KCNAB2, KCNE3, KCNE4, KCNN1, LARGE2, LIF, LIMA1, LMOD1, LOXL3, LPIN2, LRP2, LRRC8A, LRRTM4, MAP3K12, MAPK12, MBLAC2, MBOAT2, MMACHC, MMD, MRAS, MSC, MYLK, MYO1C, NECTIN1, NEDD9, NEK6, NFASC, NFKBIE, NICOL1, NIPA1, NMNAT1, NPM2, NPY4R, NRP2, NXNL2, OLFML2B, OLFML3, P4HA3, PCDHA1, PDE8B, PDE9A, PDIA2, PDZK1IP1, PHEX, PID1, PIK3CB, PKDREJ, PKIB, PLCD1, PLEKHA2, PLEKHB2, PLEKHH2, PLEKHO1, PODN, PPFIBP2, PPP1R1B, PROCR, PTGER2, PTGR2, PTPN3, PTPRF, PTPRK, QSOX1, R3HDM4, RAB3IP, RAB7B, RASSF1, RASSF6, RBFOX3, RBPJ, RELL1, RETREG1, RGL1, RGS1, RGS10, RIC8A, RIN3, RTN4RL2, RUNX1, RUNX2, S100A11, S100A6, SDC1, SDR42E2, SEPTIN14, SEPTIN9, SERPINB2, SGTB, SH3BGRL, SH3BGRL2, SH3YL1, SLC16A9, SLC1A2, SLC26A4, SLC2A11, SLC43A2, SLC7A6, SLC9A1, SMOC1, SNAP91, SNX22, SOST, SPAG6, SPATA4, SSTR2, ST6GALNAC1, STC2, STRA8, SULF1, SULF2, SYBU, TBC1D9, TBKBP1, TENM2, TGFBI, THY1, TLCD2, TLCD3A, TMEM119, TMEM255B, TMEM45B, TNFAIP2, TNFRSF6B, TOGARAM2, TREM2, TRPC7, TRPT1, TRPV2, TUSC3, TWIST1, TWIST2, UST, WIPF1, WWC1, ZBTB42, ZC3H12C, ZFHX4, ZFPM1
Column: mmc8.xlsx-TBC-Unnamed_13

Genes (381): ABL1, ACBD4, ACSBG1, ADAM19, ADAMTS2, ADAMTS7, ADGRD2, AHI1, ALK, ANKRD13D, ANKRD9, ANO10, ANO9, ANPEP, ANTXR1, APBB1, ARHGDIB, ARRDC3, ATF4, ATP10A, ATP2B4, B3GALT5, BACH2, BBS12, BBS9, BCL2L15, BICC1, C17orf113, C1QTNF6, C1orf116, C8orf48, CACNA1G, CACNA1S, CAPN6, CARHSP1, CASKIN1, CASTOR1, CCDC88A, CCN4, CD82, CDCA2, CDH20, CDO1, CDON, CDR2L, CEP15, CERS4, CETP, CFAP100, CFAP54, CFD, CHKA, CHL1, CHPT1, CHRDL1, CHST10, CHSY3, CIBAR1, CIP2A, CLMP, CLTC, CMTM4, CNKSR1, CNOT12, CNTNAP1, COL12A1, COL16A1, COL1A1, COL1A2, COL27A1, COL3A1, COL4A6, COL5A1, COL5A2, COL6A1, COL6A2, CPXM1, CREB3L1, CRMP1, CSMD2, CTNNA2, CTNNAL1, CUBN, CYP26A1, CYP2D6, CYP39A1, CYP4V2, DAB2, DACT1, DDC, DDR1, DGAT2, DHRS13, DLGAP5, DOK5, DPP10, DTL, ECM2, EDN1, EFCAB7, ENTPD1, ENTPD5, EPB41L4B, EPDR1, EPHX1, ERBB3, ETV4, EVL, F13A1, FAHD1, FAM171B, FAM180B, FAM184A, FGFR1, FHL5, FIBIN, FKBP10, FOXC2, FSTL1, FURIN, GALNT16, GANC, GCHFR, GEM, GFPT2, GFRA3, GFRA4, GGH, GIPC2, GLI2, GNB5, GPR137C, GPR162, GPR20, GPX3, GPX7, GPX8, GRAMD1B, GRIA3, GRIP2, GSDME, HABP4, HAGH, HEBP1, HGF, HHEX, HMGB2, HSF2BP, HSPB9, HSPH1, HTRA3, ID3, IFT81, IGDCC3, IGF2BP3, IL17RD, IL1RAPL2, IL23R, IRF9, ITGA11, ITPR1, KCNA2, KCNK7, KCNQ4, KDELR3, KIAA0319L, KIAA1671, KIF12, KIFBP, KLHL36, KNL1, KRT13, LAMB1, LAMP1, LDAF1, LGI1, LHFPL2, LHFPL5, LLGL2, LOXL2, LPIN1, LRRC32, LRRC3B, LRRC49, LRRC4C, LRRC75B, LTC4S, LZTFL1, LZTS1, MAP1A, MAP1B, MAP1LC3A, MAP3K7CL, MARVELD2, MATN3, MCF2L2, MCM6, MED13, MFAP2, MIA2, MMP16, MMP17, MMRN1, MMS22L, MPDZ, MPPED1, MST1, MTMR11, MTSS2, MXRA7, N4BP2L1, NALCN, NAV3, NBL1, NECAB2, NET1, NEURL1B, NFIA, NFIX, NIN, NKAIN1, NOTCH2, NPTX2, NRGN, NSD2, NTN1, NTRK3, NUMB, OGN, OPHN1, OPN3, OSBPL10, OSR1, P2RY1, P3H4, P4HA2, PACRGL, PACS2, PAMR1, PAQR7, PASD1, PCDH18, PCSK5, PCYT2, PDE1A, PDE3B, PDE6D, PDE7A, PDGFRA, PDLIM4, PGR, PHOSPHO1, PHYHIPL, PICALM, PIEZO2, PKLR, PLA2G12A, PLIN3, PLPPR5, PMEPA1, POLA1, POLR3G, POMGNT2, PRAG1, PRELP, PRKG1, PROC, PRPH, PTDSS1, PTGFR, PTGS1, PYGO1, QPCT, RAB25, RAB34, RAB40B, RAD9B, RCN1, RDH16, RERG, RFX2, RGS11, RHOBTB1, RNF122, RNF180, RORC, RPH3A, RPS27L, RUBCNL, RXFP1, SDR16C5, SEC14L3, SEMA5B, SERPINH1, SFR1, SGCE, SH3BGRL3, SH3GLB2, SHC4, SHKBP1, SIK3, SIRPA, SIX1, SLC16A12, SLC16A5, SLC22A1, SLC25A15, SLC33A1, SLC39A6, SLC3A1, SLC51A, SMC4, SMIM20, SNAI2, SORCS1, SPARC, SPATA6, SPECC1, SREBF1, SRPX, ST3GAL4, ST8SIA1, STARD4, STEAP2, STEAP3, STOX2, STXBP5L, SUOX, SVIP, SYN2, SYNDIG1L, SYT15, SYT7, TAPT1, TCN2, TES, TFDP2, THBS2, TIPE3, TLL1, TMBIM6, TMEM158, TMEM164, TMEM170B, TMEM37, TMEM63C, TMEM67, TMEM68, TNFAIP8, TNIK, TPBG, TRIM45, TSHZ2, TSPAN17, TTYH3, TUT4, TXNDC16, UACA, UGGT2, UNC119, UNC13C, UNC93A, VAT1, VEGFA, VIL1, VIM, VOPP1, VSTM4, VWC2L, WBP1L, WDR31, WNT16, WWP1, XBP1, XKR4, XYLT1, ZFPM2, ZNF367, ZNF469, ZNF516, ZNF703
Column: mmc8.xlsx-TBC-Unnamed_14

Genes (33): ABCB5, ABCC8, ACACB, ACSS2, AOX1, ARL16, ASPH, AXIN2, CACNA1D, CD36, CD99L2, CDH3, CIMIP1, DOC2B, ENPP3, ENTPD2, FABP5, FAM110C, FGFR2, LRRC70, LYPD1, METTL24, MYO16, NLN, PATJ, PLCD4, PNPLA2, POGLUT3, SGCG, SLC12A8, SNPH, STAC, ZNF827
Column: mmc8.xlsx-TBC-Unnamed_15

Genes (92): ABCG2, ACER2, ADAMDEC1, ADAT1, ADGRG6, ARF5, ATAD3B, BMP5, CADM3, CCR6, CDKL5, CDYL2, CFLAR, CHRNA10, CHRNA6, CLEC14A, CNST, COL14A1, COL24A1, DNAAF1, DUSP1, EFCC1, ELMOD2, EPAS1, EPB41L4A, ESAM, FAM110D, FAM135A, FAS, FCRL4, FER1L6, FNBP1L, FOXP1, GBP1, GDF11, GEMIN2, GPR171, HINT3, HPCAL1, ID2, IDUA, IL7, JUND, KLF6, LACC1, LY6E, LYZ, MCL1, MDK, MED13L, MEGF6, MGAT4C, MRPS31, MYH11, NHERF2, NKIRAS1, NTPCR, NUGGC, ORMDL3, P2RX7, P2RY14, PLCD3, PLVAP, PPM1F, PPP2R2C, PRKCE, PRRG1, PSD3, PTGER4, RNF152, S100A12, S1PR1, SCARF1, SEMA6D, SERTAD2, SGK1, SGPL1, SLC46A2, SLC7A1, SNX20, SOX13, STARD13, TAPBPL, TCIM, TIMP3, TMEM100, TMEM106C, TNS3, USP6NL, WNT2B, WWTR1, ZBTB39
Column: mmc8.xlsx-TBC-Unnamed_16

Genes (112): ABCD2, ACAP3, ADAMTS14, AIFM3, ANKRD6, APCDD1, ARHGAP22, ATP2C2, ATP8B3, ATP9A, BSX, C12orf57, C1QTNF12, C2CD2, CCDC40, CCN3, CNTFR, COLGALT1, CORO2B, DBF4B, DCP2, DDAH1, DNAH12, DOCK3, DSEL, DZANK1, EEF1D, ELMOD1, EPHX2, FBXL2, FHDC1, FMOD, FOXP4, GALNT14, GFRA1, GK2, GLUL, GRIN2A, GSTT1, HELLS, HES1, HHIPL2, INPP4B, ITGA2, ITPK1, KATNA1, KCNMB4, KCTD7, KIF14, LAMC3, LIPG, LRP11, LRRC1, LURAP1, MAEL, MME, MPZL3, MYBL1, NBEAL2, NSG1, OVOL3, PAK1, PARD3B, PATL2, PCNX2, PDE6B, PGM2L1, PIP4P2, PLPP3, PLS1, PPARGC1B, PPDPF, PPP1R1A, PTCH2, PTCHD3, RAB11FIP1, RAI2, RBBP7, RD3, SEPTIN5, SEPTIN8, SESN1, SIPA1L1, SLC16A6, SLC7A4, SLITRK4, SNTB1, SPART, SRXN1, STIL, STXBP6, SYT14, TACC3, TAF4B, TBC1D2B, THEM4, THPO, TM7SF3, TMEM255A, TNS4, TOX2, TPCN2, TRARG1, TRIM41, TRPM2, TTC39A, TTC7B, UNC5C, UNC79, WDR27, WDR47, ZNF185
Column: mmc8.xlsx-TBC-Unnamed_17

Genes (1106): A2M, AACS, AARS1, ABCB11, ABCB9, ABCC1, ABCC2, ABCC6, ABCD3, ABCG1, ABHD6, ABI2, ABI3BP, ABL2, ABLIM2, ACAA1, ACACA, ACAD11, ACAP2, ACAT2, ACBD5, ACD, ACE, ACO1, ACOX1, ACOX2, ACOX3, ACSBG2, ACSF3, ACSL4, ACSL5, ACSM3, ACSS3, ACTG2, ACY1, ADAM11, ADAM22, ADAM33, ADAMTS10, ADAMTS13, ADAMTS8, ADAMTSL1, ADAMTSL2, ADAMTSL3, ADAP1, ADCY2, ADCY3, ADD1, ADD3, ADGRG2, ADH1C, ADH6, ADK, ADPGK, ADPRH, ADSL, AEN, AFAP1L1, AFDN, AFMID, AGMAT, AGPAT3, AGTR2, AHCY, AHDC1, AIFM2, AIG1, AK3, AK4, AKAP11, AKAP13, AKAP5, AKR1A1, AKR1D1, AKR7A2, ALB, ALDH1A1, ALDH7A1, ALDH9A1, ALDOB, ALPG, ALPI, AMACR, AMDHD1, AMOTL1, AMPD3, AMT, ANAPC5, ANGPT4, ANKH, ANKRD13B, ANKRD33B, ANKRD39, ANKS1B, ANTKMT, ANTXRL, ANXA13, AP1S3, APCDD1L, APOA4, APOA5, APOB, APOC3, APOF, APOH, APOLD1, AQP1, ARHGAP11B, ARHGAP18, ARHGAP36, ARHGAP39, ARHGAP8, ARHGEF1, ARHGEF16, ARHGEF28, ARHGEF4, ARHGEF6, ARID3C, ARL11, ARL6IP5, ARPP21, AS3MT, ASAP1, ASAP2, ASB13, ASB9, ASIC1, ASXL3, ATIC, ATP11A, ATRAID, ATRNL1, AUP1, AWAT1, BAAT, BAG2, BAIAP2, BAIAP2L2, BBOX1, BCAS1, BCL2L10, BCR, BHLHE41, BHMT2, BICD1, BKGD, BOC, BPHL, BPNT1, BRD2, BTBD8, BUB1, C11orf52, C1QL1, C1QTNF2, C1R, C1S, C1orf53, C2, C21orf91, C3, C3orf70, C4A, C5orf63, C6, C6orf89, C8G, CA5A, CABLES1, CACHD1, CADPS, CADPS2, CALML4, CAMK1D, CAMK2D, CAMSAP1, CARMIL1, CASP9, CASZ1, CAT, CAVIN3, CBARP, CBLB, CBX7, CCDC34, CCDC9B, CCN2, CCS, CD109, CD151, CD34, CDA, CDCA7L, CDH11, CDH23, CDHR2, CDK14, CDK18, CDK19, CDK2AP1, CEBPB, CELF5, CELSR2, CENPQ, CEP128, CEP170B, CEP68, CEP78, CEP85L, CEPT1, CFAP73, CFAP92, CFH, CFI, CGREF1, CHRNA3, CHST12, CIART, CISD1, CISD3, CITED2, CLBA1, CLDN11, CLDN15, CLDN9, CLIC3, CLSTN1, CLYBL, CMKLR1, CNN3, CNPY2, CNPY3, CNTN4, COCH, COMP, COMT, COMTD1, COPZ1, COX14, COX8A, CPE, CPPED1, CREB3L3, CREB5, CRIP1, CRLF1, CRTAP, CRYL1, CRYM, CRYZ, CSAD, CTBS, CTH, CTTNBP2, CYB5A, CYB5R2, CYP2U1, CYP2W1, CYP46A1, CYP4F11, CYP7B1, CYSTM1, CYYR1, DACH1, DACH2, DAO, DBI, DBN1, DCAF11, DCTD, DCTN1, DCXR, DDIT4, DDTL, DECR2, DENND2B, DEPDC7, DGKG, DHDH, DHRS3, DHRS4, DHRS7, DHTKD1, DIO1, DIP2C, DIPK1B, DISC1, DLEC1, DLGAP4, DMAC2L, DMBT1, DMGDH, DNAAF2, DNAH9, DNAJC17, DNAJC19, DNAJC5G, DNASE1L2, DOLPP1, DOT1L, DPP7, DPYD, DUOXA2, DUSP8, DZIP1, ECI2, EDN3, EFNB1, EGFLAM, EHD4, EHHADH, ELOVL5, ELOVL6, EML1, ENC1, ENDOG, ENHO, EPHA3, EPHB2, EPHB6, EPS15L1, ERC1, ERG28, ERICH3, ERP29, ESM1, ETNK2, ETNPPL, EXT1, F13B, F2, F5, FADS1, FADS2, FAH, FAM13C, FAM149A, FAM167A, FAM181B, FAM20A, FAM3C, FAM43A, FASN, FAT1, FAXDC2, FBLN1, FBXO39, FDXR, FGA, FGB, FGF10, FGF12, FGF9, FGG, FGGY, FHIP1A, FKBP5, FKBP8, FLRT3, FMC1, FMN1, FNDC5, FNIP1, FOLR3, FOS, FOXO4, FOXO6, FOXRED1, FPGS, FRMD4A, FRY, FSTL3, FTO, FUT8, FZD5, G6PC1, GADD45A, GADD45G, GALE, GALK1, GALM, GALNT15, GALNT17, GALNT6, GAMT, GART, GBA2, GBE1, GC, GCAT, GCDH, GCH1, GCSH, GDF15, GDF7, GGACT, GGCT, GHR, GLCCI1, GLDC, GLRX, GLTP, GMDS, GMPS, GNA12, GNAZ, GNB3, GNMT, GOLIM4, GORASP1, GPAM, GPATCH2L, GPD2, GPHN, GPLD1, GPM6B, GPR153, GPR17, GPR27, GRHPR, GRIN2C, GSTA3, GSTM2, GSTZ1, GYPC, H2AJ, H3C15, HACD2, HACL1, HACL2, HAL, HAO1, HBEGF, HCN2, HDAC10, HDGFL3, HDHD5, HECW2, HEYL, HINT1, HIP1, HKDC1, HMGCL, HMGCLL1, HMGCS2, HMOX1, HNF1A, HNF4A, HNMT, HOGA1, HPD, HS2ST1, HS3ST3A1, HS6ST1, HSBP1L1, HSD17B11, HSD17B12, HSD17B13, HSD17B4, HSDL1, HSDL2, HSF5, HSPE1, HTATIP2, HVCN1, HYCC1, HYI, ICA1, ID4, IDH1, IER5L, IFFO2, IGDCC4, IGF2, IGFBP1, IGFBP4, IGSF3, IL11RA, IL13RA2, IL1RAP, IL36R, IL6R, INHBB, INPP5F, IP6K2, IRAG1, ISLR, ISOC1, ITGA4, ITGB8, ITIH2, ITIH3, JAM3, JAZF1, JMJD8, JPH3, JUN, KBTBD11, KCNF1, KCNJ5, KCNN3, KCNT1, KCNT2, KCTD10, KDF1, KDSR, KHK, KIAA0513, KIAA1210, KIAA1755, KIAA1958, KIF26A, KLB, KLF7, KLHL11, KNG1, KYAT3, L2HGDH, L3HYPDH, LACTB, LAMC1, LAMC2, LAMP5, LARP6, LCAT, LDAH, LDHA, LDLRAD3, LEKR1, LGALS2, LGALS8, LGR4, LHX8, LIMCH1, LIMS2, LMAN1L, LMF1, LMO2, LOC102724197, LONP2, LPAR1, LPAR3, LPCAT1, LPGAT1, LRATD2, LRCH2, LRIG3, LRRC15, LRRC23, LRRC58, LRRC61, LRRK1, LRRN1, LRRN3, LRRN4, LTBP1, LTBP2, LYVE1, MAB21L2, MAMDC2, MAMDC4, MAML2, MAN1A1, MAN1B1, MANF, MAP2, MAP3K13, MAP3K9, MAP4, MAPRE2, MARCO, MARVELD1, MARVELD3, MASP1, MASP2, MAST4, MAT1A, MATK, MBL2, MBOAT1, MCC, MCFD2, MCMDC2, MCTP2, MDFIC, MEF2B, MEI1, MEIS2, MELTF, METRN, METRNL, METTL27, MEX3B, MGAT2, MGAT4D, MGP, MGST1, MIS18A, MMEL1, MN1, MOBP, MOCOS, MOCS2, MPP2, MPPED2, MPST, MPV17, MRAP, MRPL36, MRPL38, MRPL43, MRPL50, MRPS12, MRPS21, MRTFB, MSRA, MSRB1, MT3, MT4, MTARC1, MTCH2, MTCL1, MTCL2, MTERF2, MTFR1, MTHFD1, MTHFS, MTSS1, MXRA5, MYCL, MYCN, MYO9A, MYOC, MYZAP, MZB1, NADK2, NANOS1, NAPRT, NAXD, NAXE, NCEH1, NCKAP5, NCS1, NDNF, NDRG1, NDUFAF3, NECTIN3, NEO1, NETO2, NEU2, NFATC2, NGEF, NHLH1, NHSL2, NICN1, NID2, NIPSNAP1, NIPSNAP3A, NIT1, NIT2, NME2, NMRK1, NOS1, NQO1, NR0B2, NR1D1, NR2F6, NR4A1, NR4A2, NR4A3, NR5A2, NT5C2, NTF3, NTM, NTSR1, NUDT12, NUDT5, NXPH2, OAF, OIT3, OPCML, ORMDL1, OSBPL5, OTULINL, OVCH1, P2RX2, P2RX5, P2RY4, P4HB, PACSIN1, PADI1, PAICS, PAK5, PALD1, PALM2AKAP2, PAPSS2, PBLD, PCBD2, PCBP4, PCDH15, PCGF2, PCK2, PCSK6, PCYOX1, PDE5A, PDIA4, PDIA5, PDLIM1, PDLIM3, PDP2, PDPN, PDXK, PDZRN3, PDZRN4, PEBP1, PECR, PEMT, PEPD, PEX11A, PEX6, PFKFB4, PFKP, PGPEP1, PGRMC1, PHETA2, PHGDH, PHLDA1, PHLDA2, PHYHD1, PI4K2B, PIGBOS1, PIGC, PIGR, PIK3IP1, PIK3R1, PIK3R3, PIKFYVE, PIPOX, PITPNM1, PITPNM2, PLA2G4A, PLCG1, PLCL1, PLEKHA6, PLEKHA8, PLEKHG1, PLEKHG4, PLEKHO2, PLXNA4, PMM1, PMVK, PNPLA3, PNPO, POFUT3, POR, PPA1, PPA2, PPARA, PPAT, PPDPFL, PPEF2, PPFIA2, PPL, PPP1R16B, PPP1R1C, PPP1R3B, PPP1R3D, PRDM16, PRDM4, PRDM5, PRDX4, PREX1, PRKACA, PRKCQ, PRMT1, PRODH, PROS1, PRPS2, PRR16, PRRT1B, PSD2, PSEN1, PSPH, PTER, PTH2R, PTPN13, PTPN14, PTPRD, PTPRE, PTRHD1, PTS, PUDP, PURA, PYCR1, PYROXD2, QDPR, RAB15, RAB22A, RAB43, RAC3, RAPGEFL1, RARB, RARRES2, RASD1, RASL11B, RBKS, RBM11, RBP3, RCBTB2, RDH8, REEP6, REL, RELN, REPS2, RFK, RFTN2, RGN, RGS4, RHOBTB2, RHOJ, RHPN1, RIDA, RILPL2, RIPK2, RIPK3, RMDN1, RMDN2, RMI2, RNF138, RNF149, RNF150, RNF217, RNPEP, RRS1, RUNX1T1, RUSC2, RXRA, SALL1, SALL4, SAMD11, SAMHD1, SARDH, SATB1, SATB2, SC5D, SCCPDH, SCN4A, SCP2, SCRN2, SDK1, SDSL, SEC14L5, SEC16B, SEC31B, SEC61G, SELENOI, SELP, SEMA3D, SEMA5A, SEPSECS, SEPTIN12, SEPTIN4, SERF2, SERPINC1, SERPIND1, SERPINF1, SERPING1, SERPINI1, SFMBT2, SFRP1, SFRP2, SFT2D2, SFXN1, SFXN2, SFXN5, SGMS2, SH3PXD2A, SH3RF3, SHMT1, SIGMAR1, SIRT3, SKA1, SLC10A4, SLC12A2, SLC16A2, SLC19A1, SLC20A1, SLC22A13, SLC22A16, SLC22A4, SLC22A5, SLC23A1, SLC23A2, SLC25A1, SLC25A10, SLC25A13, SLC25A20, SLC25A24, SLC25A33, SLC25A36, SLC25A47, SLC26A5, SLC27A2, SLC27A4, SLC2A14, SLC2A9, SLC31A1, SLC35A3, SLC35E2B, SLC35F2, SLC35F6, SLC35H1, SLC38A4, SLC39A10, SLC41A1, SLC44A1, SLC46A1, SLC4A7, SLC51B, SLC5A3, SLC5A6, SLC60A1, SLC66A2, SLC6A12, SLC6A2, SLC6A9, SLC7A10, SLC7A2, SLCO4A1, SLIT2, SMAD9, SMAGP, SMPD1, SNCAIP, SNRPD2, SOD1, SORCS3, SORD, SORL1, SOX11, SOX21, SOX5, SOX8, SPACA9, SPATS2L, SPINK5, SPIRE2, SPNS3, SPON1, SPP2, SPPL3, SPR, SPTAN1, SQSTM1, SRGAP1, SSBP2, SSX2IP, ST3GAL5, ST6GALNAC2, ST6GALNAC3, ST8SIA5, STAB2, STAM, STBD1, STKLD1, STOML1, STOML3, STRBP, SUCLG2, SUGCT, SULT1B1, SULT1C3, SULT1E1, SULT6B1, SUSD4, SUSD6, SYCE2, SYNPO2, SYNRG, SYT11, SYT17, SYT6, SYTL2, SZRD1, TAAR1, TADA2B, TAFA5, TAGLN, TANC2, TAOK1, TBL3, TBX6, TCF21, TDO2, TDRP, TEN1, TENM3, TENM4, TF, TFPI2, TGFB2, TGM2, TGOLN2, THEM4, THNSL1, THNSL2, THOP1, THSD4, THSD7A, TIMD4, TIMM13, TKFC, TMEFF2, TMEM117, TMEM123, TMEM154, TMEM161A, TMEM184A, TMEM200B, TMEM208, TMEM254, TMEM35B, TMEM41A, TMEM41B, TMEM47, TMEM53, TMEM71, TMEM86A, TMEM97, TMOD2, TMOD3, TMPRSS4, TMT1A, TNFAIP6, TNFRSF11B, TNFRSF13C, TNFRSF19, TNFSF15, TNN, TNNT3, TNS1, TOMM40L, TOP1MT, TOR3A, TP53I3, TPP1, TPPP, TPPP3, TRABD2B, TRAF3IP2, TRIL, TRIM9, TRPC3, TRPS1, TSHZ3, TSPAN12, TSPAN2, TST, TTC28, TTC36, TTC39B, TTPA, TTR, TUBB6, TUFT1, TWSG1, TXN, TXNRD3, TYSND1, UBE2L6, UGDH, UGT1A1, UGT2A1, UPB1, UPF3A, UPP2, UROC1, UROD, USH1C, USP31, VANGL2, VCAN, VIPR1, VNN2, VSIG10L, VSNL1, VSTM2L, VTN, WASF3, WDFY2, WDR62, WLS, WNT5B, XK, XPNPEP2, XYLB, YWHAH, ZBTB25, ZBTB46, ZCCHC24, ZEB1, ZFP92, ZMAT3, ZNF646, ZNRF2, ZPR1
Column: mmc8.xlsx-TBC-Unnamed_18

Paper: PMC11910141 (part 2 of 5)
